Source: Rummagene, which extracts columns of genes from supplementary tables. Genes are given as human symbols even where the study used another organism, and not in the table's order.

Genes (7): LDHA, GOLPH3, GAPDH, HK2, SLC2A1, STK25, PKM
Column: 13046_2018_808_MOESM1_ESM.docx-0-Primers
Caption: (Toyobo Co. Ltd., Osaka, Japan) with the primers that are listed in Additional file **1**  Table S1. Sequences of primers. (DOCX 18 kb)

Paper: PMC6042396
